Paper: PMC10915939
Source: Rummagene, which extracts columns of genes from supplementary tables. Genes are given as human symbols even where the study used another organism, and not in the table's order.

Column: WJCO-15-208.nxml-Table_1-Gene
Genes (29): ANO6, CASP1, CASP3, CASP7, CASP8, CASP9, CYBB, LPAR6, MAP3K5, MAPK9, MLC1, NLRP1, NLRP3, ORAI1, P2RX3, P2RX4, P2RX5, P2RX6, P2RX7, P2RY1, P2RY11, P2RY12, P2RY13, P2RY14, P2RY2, P2RY4, P2RY6, PANX1, STIM1
